Source: Rummagene, which extracts columns of genes from supplementary tables. Genes are given as human symbols even where the study used another organism, and not in the table's order.

Genes (1877): A1BG AAMDC AARSD1 ABHD14B ABL1 ABO ACAA1 ACADM ACADSB ACAN ACE ACHE ACOX1 ACP1 ACP5 ACP6 ACRBP ACRV1 ACTA2 ACVRL1 ACY1 ACY3 ACYP1 ADA ADA2 ADAM12 ADAM15 ADAM22 ADAM23 ADAM8 ADAM9 ADAMTS1 ADAMTS13 ADAMTS15 ADAMTS16 ADAMTS4 ADAMTS8 ADAMTSL2 ADAMTSL4 ADAMTSL5 ADGRB3 ADGRD1 ADGRE1 ADGRE2 ADGRE5 ADGRG1 ADH1B ADH4 ADIPOQ ADM AFAP1 AFM AFP AGER AGR2 AGRN AGRP AGT AGXT AHCY AHNAK AHNAK2 AHSG AHSP AIF1 AIF1L AKAP12 AKR1B1 AKR1C4 AKR7L AKT3 ALCAM ALDH3A1 ALDH5A1 ALPP AMBN AMBP AMIGO1 AMIGO2 AMN AMPD3 AMY1A AMY2A AMY2B ANG ANGPT1 ANGPT2 ANGPTL1 ANGPTL2 ANGPTL3 ANGPTL4 ANGPTL7 ANKMY2 ANKRD54 ANPEP ANXA10 ANXA11 ANXA2 ANXA3 ANXA4 ANXA5 AOC1 AOC3 AP1G2 AP3B1 APBB1IP APCS APEX1 APOA1 APOA2 APOBR APOC1 APOD APOE APOF APOH APOL1 APOM APP APPL2 APRT ARB2A AREG ARFIP1 ARG1 ARG2 ARHGAP25 ARHGAP45 ARHGEF10 ARHGEF5 ARL2BP ARSA ARSB ART3 ART5 ASAH1 ASAH2 ASGR1 ASGR2 ASPN ASRGL1 ATOX1 ATP5IF1 ATP6V1G2 ATRAID ATRN ATXN10 ATXN2L ATXN3 AXIN1 AXL AZU1 B3GNT7 B4GALT1 B4GAT1 BACC1 BACH1 BAG3 BAIAP2 BANK1 BCAM BCAN BCAT1 BCHE BCL2 BCL2L15 BDNF BGLAP BID BIRC2 BLMH BLNK BLVRB BMP10 BMP6 BMPER BNIP3L BOC BOLA1 BOLA2 BPIFA2 BPIFB1 BPIFB2 BRSK2 BSG BST1 BST2 BTC BTD BTN1A1 BTN2A1 BTN3A2 C1QA C1QL2 C1QTNF1 C1QTNF5 C1QTNF6 C1QTNF9 C1R C1RL C1S C1orf116 C1orf56 C2 C2CD2L C3 C4BPB C5 C6orf58 C7 C8B C9 CA1 CA11 CA12 CA13 CA14 CA2 CA3 CA4 CA5A CA6 CA9 CACNB3 CACYBP CALB1 CALB2 CALCA CALCB CALCOCO2 CAMKK1 CANT1 CAPG CAPN3 CAPS CARHSP1 CASP1 CASP10 CASP3 CASP7 CASP8 CASP9 CAT CBLIF CBLN4 CC2D1A CCDC50 CCER2 CCL11 CCL13 CCL14 CCL15 CCL16 CCL17 CCL18 CCL19 CCL20 CCL21 CCL22 CCL23 CCL24 CCL25 CCL26 CCL27 CCL28 CCL3 CCL4 CCL5 CCL7 CCL8 CCN1 CCN2 CCN3 CCN4 CCN5 CCS CD101 CD109 CD14 CD164 CD164L2 CD177 CD1C CD2 CD200 CD200R1 CD207 CD209 CD22 CD226 CD244 CD27 CD274 CD276 CD28 CD2AP CD300A CD300C CD300E CD300LF CD300LG CD302 CD33 CD34 CD36 CD38 CD4 CD40 CD46 CD48 CD5 CD55 CD58 CD59 CD5L CD6 CD63 CD7 CD70 CD72 CD74 CD79B CD80 CD83 CD84 CD86 CD8A CDA CDC27 CDCP1 CDH1 CDH15 CDH17 CDH2 CDH23 CDH3 CDH5 CDH6 CDHR1 CDHR2 CDHR5 CDKN1A CDKN2D CDNF CDON CDSN CEACAM1 CEACAM16 CEACAM19 CEACAM20 CEACAM21 CEACAM5 CEACAM6 CEACAM8 CEBPB CELA2A CELA3A CELSR2 CEMIP2 CENPF CEP112 CEP152 CEP170 CEP20 CEP43 CEP85 CERT1 CES1 CES2 CES3 CFB CFD CFH CFHR2 CFHR4 CFHR5 CFI CGA CGB3 CGREF1 CHAC2 CHAD CHCHD10 CHCHD6 CHGA CHGB CHI3L1 CHIT1 CHL1 CHMP1A CHMP6 CHRDL2 CIAPIN1 CILP CIT CKAP4 CKMT1A CLEC10A CLEC11A CLEC12A CLEC14A CLEC1A CLEC1B CLEC3B CLEC4G CLEC4M CLEC5A CLEC7A CLGN CLIC5 CLIP2 CLMP CLPS CLSTN2 CLSTN3 CLU CLUL1 CMC1 CNDP1 CNP CNPY4 CNTN1 CNTN2 CNTN3 CNTN4 CNTN5 CNTNAP2 CNTNAP4 COCH COL15A1 COL18A1 COL1A1 COL24A1 COL28A1 COL2A1 COL3A1 COL4A1 COL5A1 COL6A3 COL9A1 COLEC12 COMMD1 COMP COMT COQ7 CPA1 CPA2 CPA4 CPB1 CPB2 CPE CPM CPOX CPPED1 CPQ CPTP CPVL CPXM1 CPXM2 CR1 CR2 CRACR2A CRADD CREG1 CRELD1 CRELD2 CRH CRHBP CRIM1 CRIP2 CRIPTO CRISP2 CRISP3 CRNN CRTAC1 CRTAM CRYBB1 CRYGD CRYM CRYZL1 CSF1 CSF1R CSF2 CSF2RB CSF3 CSF3R CSPG4 CST1 CST3 CST5 CST6 CST7 CSTB CTBS CTF1 CTHRC1 CTRB1 CTRC CTRL CTSB CTSC CTSD CTSE CTSF CTSH CTSO CTSS CTSV CTSZ CWC15 CX3CL1 CXADR CXCL1 CXCL10 CXCL11 CXCL12 CXCL13 CXCL14 CXCL16 CXCL17 CXCL5 CXCL6 CXCL8 CXCL9 CYB5R2 CYTL1 DAG1 DAPK2 DAPP1 DARS1 DBH DBI DBN1 DBNL DCBLD2 DCC DCN DCTD DCTPP1 DCXR DDAH1 DDC DDI2 DDR1 DDT DECR1 DEFA1 DEFB104A DEFB4A DHRS4L2 DKK1 DKK3 DKK4 DKKL1 DLK1 DLL1 DNAJA4 DNAJB1 DNAJB14 DNAJB6 DNAJC21 DNAJC6 DNER DNM1 DNMBP DNPEP DNPH1 DOC2B DOK2 DPEP1 DPEP2 DPP10 DPP4 DPP6 DPP7 DPT DPY30 DRAXIN DRC8 DSC2 DSCAM DSG2 DSG3 DSG4 DTD1 DTNB DTX3 DTYMK DUSP29 DXO EBAG9 EBI3 ECE1 ECHDC3 ECHS1 ECI2 ECM1 EDAR EDDM3B EDF1 EDIL3 EDN1 EFCAB14 EFEMP1 EFHD1 EFNA1 EFNA4 EGF EGFL7 EGFLAM EGFR EGLN1 EHBP1 EHD3 EIF2AK2 EIF2AK3 EIF4G3 EIF5 ELOA ENAH ENDOU ENG ENO2 ENO3 ENPEP ENPP2 ENPP5 ENPP6 ENPP7 ENSA ENTPD2 ENTPD5 ENTPD6 ENTR1 EPGN EPHA1 EPHA2 EPHA4 EPHB4 EPHB6 EPHX2 EPO EPPK1 EPS8L2 ERBB2 ERBB3 ERBB4 EREG ERI1 ERMAP ERN1 ERP44 ESAM ESM1 ESYT2 EVI5 EXTL1 EZR F11 F11R F12 F13B F2 F2R F3 F7 FABP1 FABP2 FABP3 FABP4 FABP5 FABP6 FABP9 FADD FAM13A FAM171B FAM20A FAM3B FAM3D FAP FARSA FAS FBLN2 FBN2 FBP1 FCAMR FCAR FCER1A FCER2 FCGR2A FCGR2B FCGR3B FCN1 FCN2 FCRL1 FCRL2 FCRL3 FCRL5 FCRL6 FCRLB FDX1 FES FETUB FGA FGF2 FGF21 FGF5 FGFBP1 FGFBP2 FGFBP3 FGFR2 FGFR4 FGL1 FGR FHIT FIS1 FKBP4 FKBP5 FKBP7 FKBPL FLRT2 FLT3 FLT3LG FLT4 FN1 FNDC1 FOLH1 FOLR1 FOLR2 FOLR3 FOXJ3 FOXO1 FRZB FSHB FST FSTL1 FSTL3 FTCD FUCA1 FUOM FURIN FUT3 FUT8 FXN GAL GALNT10 GALNT2 GALNT3 GALNT5 GALNT7 GART GAS2 GAS6 GASK1A GBP1 GBP2 GBP4 GC GCLM GCNT1 GDF15 GDNF GFAP GFER GFRA1 GFRA2 GFRA3 GFRAL GGACT GGCT GGH GGT1 GGT5 GHR GHRL GIMAP7 GIPC2 GIPC3 GIT1 GLB1 GLO1 GLRX GLRX5 GLT8D2 GM2A GMFG GMPR GMPR2 GNAS GNLY GNPDA1 GNPDA2 GOLGA3 GOLM2 GORASP2 GOT1 GP1BA GP1BB GP2 GP6 GPA33 GPC1 GPC5 GPD1 GPHA2 GPIHBP1 GPNMB GPR15LG GPR37 GRAP2 GRHPR GRIK2 GRK5 GRN GRP GRPEL1 GSN GSR GSTA1 GSTA3 GSTM4 GSTP1 GSTT2B GUCA2A GUSB GZMA GZMB GZMH HADH HAGH HAVCR1 HBEGF HBQ1 HBZ HCLS1 HDDC2 HDGF HEG1 HEPACAM2 HEXIM1 HGF HGFAC HIP1R HJV HLA-A HLA-DRA HLA-E HMBS HMCN2 HMOX2 HNMT HPCAL1 HPGDS HPSE HRC HRG HS1BP3 HS3ST3B1 HS6ST1 HSBP1 HSD17B14 HSDL2 HSPA1A HSPA2 HSPB1 HSPB6 HSPG2 HYAL1 HYOU1 ICAM1 ICAM2 ICAM3 ICAM4 ICAM5 ICOSLG IDI2 IDO1 IDUA IFI30 IFNAR1 IFNG IFNGR1 IFNGR2 IFNL1 IFNLR1 IGDCC4 IGF1R IGF2R IGFBP1 IGFBP2 IGFBP3 IGFBP4 IGFBP6 IGFBP7 IGFBPL1 IGHMBP2 IGSF21 IGSF3 IGSF8 IGSF9 IL10 IL10RA IL10RB IL12B IL12RB1 IL15RA IL16 IL17C IL17D IL17F IL17RA IL17RB IL18 IL18BP IL18R1 IL19 IL1R1 IL1R2 IL1RAP IL1RN IL20RA IL22 IL22RA1 IL2RA IL31RA IL32 IL33R IL34 IL36A IL36G IL36R IL4R IL5RA IL6R IL6ST IL7 IL7R IMMT IMPA1 ING1 INHBB INHBC INPP1 INPP5D INSL4 INSL5 INSR IPCEF1 IQGAP2 IRAK4 ISLR2 ISM1 IST1 ITGA11 ITGA2 ITGA5 ITGA6 ITGAM ITGAV ITGB2 ITGB5 ITGB6 ITGB7 ITGBL1 ITIH3 ITIH4 ITIH5 ITPA ITPR1 JAM2 JAM3 JPT2 KAZALD1 KDR KEL KHK KIAA0319 KIF1C KIFBP KIR2DL2 KIR2DL3 KIR2DS4 KIR3DL1 KIR3DL2 KIRREL2 KIT KITLG KLB KLK1 KLK10 KLK11 KLK12 KLK13 KLK14 KLK15 KLK3 KLK4 KLK6 KLK7 KLK8 KLKB1 KLRB1 KLRD1 KLRF1 KLRK1 KRT18 KRT19 KRT5 KYAT1 KYNU LACTB2 LAG3 LAIR1 LAIR2 LAMA4 LAMB1 LAMP1 LAMP3 LAP3 LATS1 LAYN LBP LCAT LCN15 LCP1 LDLR LDLRAP1 LECT2 LEFTY2 LEPR LGALS1 LGALS3 LGALS3BP LGALS4 LGALS7 LGALS8 LGALS9 LGMN LHPP LIFR LILRA2 LILRA3 LILRA5 LILRA6 LILRB1 LILRB2 LILRB4 LILRB5 LIPF LMNB1 LMNB2 LMOD1 LONP1 LPA LPCAT2 LPL LPO LRG1 LRIG1 LRIG3 LRP11 LRPAP1 LRRC25 LRRC37A2 LRRC38 LRRN1 LRTM2 LSP1 LTA LTB LTBP2 LTBP3 LTBR LUZP2 LXN LY6D LY75 LY9 LY96 LYAR LYPD3 LYPD8 LYSMD3 LYVE1 LYZL2 LZTFL1 MAD1L1 MAMDC2 MAMDC4 MAN1A2 MAN2B2 MANF MANSC4 MAP2 MAP2K1 MAP4K5 MAPK13 MAPK9 MAPKAPK2 MARCO MASP1 MATN2 MATN3 MAVS MAX MB MBL2 MCAM MCEE MCEMP1 MCFD2 MDGA1 MDH1 MDK MECR MEGF10 MEGF11 MEGF9 MELTF MEP1A MEP1B MEPE MERTK MESD MET METAP1D MFGE8 MGLL MGMT MIA MICALL2 MICB MIF MILR1 MINDY1 MINK1 MITD1 MLN MME MMP1 MMP10 MMP12 MMP13 MMP3 MMP7 MMP8 MMP9 MOCS2 MOG MPHOSPH8 MPI MPO MRC1 MRI1 MSLN MSMB MSR1 MSRA MST1 MSTN MTHFD2 MTHFSD MTIF3 MTSS1 MTUS1 MUC13 MUC16 MUC2 MXRA8 MYBPC2 MYDGF MYO9B MYOC MYOM2 MYOM3 MZB1 NAA80 NAAA NADK NAGA NAGK NAGPA NAP1L4 NAPRT NBL1 NCAM1 NCAM2 NCAN NCR1 NCR3LG1 NCS1 NECTIN2 NECTIN4 NELL1 NELL2 NEO1 NEXN NFASC NFATC1 NFE2 NFKB1 NFU1 NHERF2 NHLRC3 NID1 NID2 NINJ1 NIT1 NIT2 NMI NMNAT1 NOMO1 NOS1 NOS2 NOTCH1 NOTCH2 NOTCH3 NPC2 NPDC1 NPHS1 NPL NPPB NPPC NPTX1 NPTX2 NPTXR NPY NRCAM NRP1 NRP2 NRTN NT5C NT5E NTF3 NTRK2 NTRK3 NUB1 NUCB2 NUDT16 NUDT2 NUDT5 NUMB NXPH3 OBP2B OCLN ODAM OGA OGFR OGN OLFM4 OLR1 OMD OMG OMP OPHN1 OPLAH OPTC ORM1 OSCAR OSMR OSTN OTOA OTUD7B OXCT1 OXT P4HB PACS2 PADI2 PADI4 PAEP PAG1 PALM PALM2AKAP2 PAM PAMR1 PAPPA PARD3 PARK7 PARP1 PAXX PBLD PBXIP1 PCBD1 PCBP2 PCDH1 PCDH12 PCDH17 PCDH7 PCDH9 PCDHB15 PCOLCE PCSK7 PCSK9 PCYT2 PDCD1 PDCD1LG2 PDCD5 PDCD6 PDE5A PDGFA PDGFRA PDGFRB PDIA3 PDIA4 PDIA5 PDLIM7 PDZD2 PDZK1 PEAR1 PEBP1 PECR PENK PEPD PER3 PF4 PFKFB2 PGA4 PGD PGF PGLYRP1 PGLYRP2 PGLYRP4 PHACTR2 PHLDB1 PHYKPL PI16 PI3 PIBF1 PIGR PIK3AP1 PIK3IP1 PILRA PILRB PINLYP PKD1 PKD2 PKLR PLA2G10 PLA2G15 PLA2G1B PLA2G2A PLAT PLAU PLAUR PLB1 PLCB2 PLEKHO1 PLG PLIN3 PLPBP PLSCR3 PLTP PLXDC1 PLXDC2 PLXNA4 PLXNB2 PM20D1 PMM2 PMS1 PMVK PNLIPRP1 PNLIPRP2 PNMA1 PODXL PODXL2 POMC PON1 PON2 PON3 POSTN PPCDC PPIE PPL PPM1F PPME1 PPP1R14A PPP1R14D PPP2R5A PRAP1 PRCP PRDX1 PRDX2 PRDX5 PRDX6 PRELP PRG2 PRG3 PRKAB1 PRKAR2A PRKD2 PRND PROCR PROK1 PROS1 PRR4 PRRT3 PRSS2 PRSS22 PRSS27 PRSS53 PRSS8 PRTFDC1 PRTG PRTN3 PSAP PSAPL1 PSCA PSG1 PSMD9 PSME1 PSME2 PSMG4 PSRC1 PSTPIP2 PTGES2 PTGR1 PTH1R PTN PTPRB PTPRC PTPRF PTPRH PTPRK PTPRM PTPRN2 PTPRR PTPRS PTPRZ1 PTX3 PVALB PVR PXDNL PXN PYDC1 PYY PZP QDPR QPCT QSOX1 RAB11FIP3 RAB2B RAB44 RAB6A RABEP1 RABGAP1L RALY RANBP1 RAPGEF2 RARRES1 RARRES2 RASSF2 RBKS RBM17 RBP1 RBP2 RBP7 RBPMS2 RECK REEP4 REG1A REG1B REG3A REG3G REG4 RELT REN RET RETN RGMA RGMB RIDA RIGI RILP RILPL2 RLN2 RNASE1 RNASE10 RNASE3 RNASE4 RNASE6 RNASEH2A RNASET2 RNF149 RNF43 ROBO1 ROBO2 ROBO4 ROR1 RPE RPL14 RRM2 RRM2B RSPO1 RSPO3 RTBDN RTN4IP1 RTN4R S100A12 S100A13 S100A16 S100A3 S100A4 S100P SAA4 SAMD9L SAT2 SAXO6 SBSN SCAMP3 SCARA5 SCARB2 SCARF1 SCARF2 SCG2 SCG3 SCGB1A1 SCGB3A1 SCGB3A2 SCGN SCLY SCN4B SCP2 SCPEP1 SCRG1 SCRN1 SDC1 SDC4 SDCCAG8 SDHB SDK2 SEC31A SEL1L SELE SELENOP SELL SELP SELPLG SEMA3F SEMA4C SEMA4D SEMA6C SEMA7A SEPTIN9 SERPINA1 SERPINA11 SERPINA12 SERPINA3 SERPINA4 SERPINA5 SERPINA6 SERPINA9 SERPINB1 SERPINB5 SERPINB6 SERPINB8 SERPINB9 SERPINC1 SERPIND1 SERPINE1 SERPINE2 SERPINF1 SERPINF2 SERPING1 SERPINH1 SERPINI1 SERPINI2 SETMAR SEZ6L SEZ6L2 SF3B4 SFRP1 SFRP4 SFTPA1 SFTPA2 SFTPD SGSH SH2B3 SH3BP1 SH3GLB2 SHBG SHH SHISA5 SHMT1 SHPK SIAE SIGLEC1 SIGLEC10 SIGLEC5 SIGLEC6 SIGLEC7 SIGLEC8 SIGLEC9 SIL1 SIRPA SIRPB1 SIRT2 SKAP1 SLA2 SLAMF1 SLAMF6 SLAMF7 SLAMF8 SLC16A1 SLC27A4 SLC39A14 SLC39A5 SLC4A1 SLIT2 SLITRK6 SLMAP SLURP1 SMAD3 SMOC1 SMOC2 SMPD1 SMPD3 SMPDL3A SNAP25 SNAP29 SNCA SNCG SNED1 SNX15 SNX18 SNX9 SOD1 SOD2 SOD3 SORBS1 SORCS2 SORD SORT1 SPAG1 SPARC SPARCL1 SPESP1 SPINK1 SPINK2 SPINK4 SPINK5 SPINK6 SPINK8 SPINT1 SPINT2 SPOCK1 SPON1 SPON2 SPP1 SPRED2 SPRR3 SPRY2 SPTLC1 SRP14 SSC4D SSC5D ST13 ST3GAL1 ST6GAL1 STAB2 STAMBP STAT2 STC1 STC2 STK4 STX16 STX4 STX7 STX8 STXBP1 SUGP1 SULT1A1 SULT2A1 SUMF2 SUSD1 SUSD2 SUSD4 SUSD5 SV2A SWAP70 SYTL4 TAB2 TACC3 TACSTD2 TAFA5 TALDO1 TANK TARBP2 TBC1D17 TBC1D23 TBCA TBCB TBCC TCL1A TCN1 TCN2 TCTN3 TDP1 TDRKH TEF TEK TEX101 TF TFF1 TFF2 TFF3 TFPI TFPI2 TFRC TG TGFA TGFB1 TGFB2 TGFBI TGFBR1 TGFBR2 TGFBR3 TGM2 TGOLN2 THBD THBS2 THBS4 THOP1 THPO THSD1 THTPA THY1 TIGAR TIMD4 TIMM10 TIMP2 TIMP3 TIMP4 TINAGL1 TIPE2 TJAP1 TK1 TLR1 TLR3 TLR4 TMED8 TMEM106A TMEM132A TMEM25 TMPRSS11D TMPRSS15 TMPRSS5 TMSB10 TNC TNF TNFAIP2 TNFAIP8 TNFRSF10A TNFRSF10B TNFRSF10C TNFRSF11A TNFRSF11B TNFRSF12A TNFRSF13B TNFRSF13C TNFRSF14 TNFRSF17 TNFRSF19 TNFRSF1A TNFRSF1B TNFRSF21 TNFRSF4 TNFRSF6B TNFRSF8 TNFRSF9 TNFSF10 TNFSF11 TNFSF12 TNFSF13 TNFSF13B TNFSF14 TNFSF8 TNN TNR TNXB TOR1AIP1 TP53 TP53I3 TPK1 TPMT TPP1 TPPP3 TPR TPSAB1 TPSD1 TRAF2 TRDMT1 TREH TREM2 TREML2 TRIM21 TRIM25 TRIM40 TRIM5 TSC22D1 TSPAN1 TSPAN15 TSPAN8 TSPYL1 TST TTF2 TTR TXN TXNDC15 TXNDC5 TXNDC9 TXNRD1 TYMP TYRO3 TYRP1 UBAC1 UBE2L6 ULBP2 UMOD UNC5D UNG UPB1 UROD UROS USP28 USP8 UXS1 VAMP8 VASH1 VASN VAT1 VAV3 VCAM1 VCAN VCPKMT VEGFA VEGFB VEGFC VGF VIT VMO1 VNN1 VNN2 VPS4B VSIG10 VSIG10L VSIG2 VSIR VSNL1 VSTM1 VSTM2L VTI1A VWA1 VWC2 VWC2L VWF WARS1 WASF1 WASF3 WASHC3 WFDC1 WFDC12 WFIKKN1 WFIKKN2 WIF1 WNT9A WWP2 XCL1 XRCC4 YAP1 YJU2 YOD1 ZBP1 ZBTB16 ZBTB17 ZFYVE19 ZP3 ZPR1
Column: 10194_2024_1853_MOESM5_ESM.xlsx-Plasma-Migraine_MA_and_MO-Table_S1_Associations_of_plasma_proteins_with_the_risk_of_Migraine_MA_and_MO

Genes (1874): A1BG AAMDC AARSD1 ABHD14B ABL1 ABO ACAA1 ACADM ACADSB ACAN ACE ACHE ACOX1 ACP1 ACP5 ACP6 ACRBP ACRV1 ACTA2 ACVRL1 ACY1 ACY3 ACYP1 ADA ADA2 ADAM12 ADAM15 ADAM22 ADAM23 ADAM8 ADAM9 ADAMTS1 ADAMTS13 ADAMTS15 ADAMTS16 ADAMTS4 ADAMTS8 ADAMTSL2 ADAMTSL4 ADAMTSL5 ADGRB3 ADGRD1 ADGRE1 ADGRE2 ADGRE5 ADGRG1 ADH1B ADH4 ADIPOQ ADM AFAP1 AFM AFP AGER AGR2 AGRN AGRP AGT AGXT AHCY AHNAK AHNAK2 AHSG AHSP AIF1 AIF1L AKAP12 AKR1B1 AKR1C4 AKR7L AKT3 ALCAM ALDH3A1 ALDH5A1 ALPP AMBN AMBP AMIGO1 AMIGO2 AMN AMPD3 AMY1A AMY2A AMY2B ANG ANGPT1 ANGPT2 ANGPTL1 ANGPTL2 ANGPTL3 ANGPTL4 ANGPTL7 ANKMY2 ANKRD54 ANPEP ANXA10 ANXA11 ANXA2 ANXA3 ANXA4 ANXA5 AOC1 AOC3 AP1G2 AP3B1 APBB1IP APCS APEX1 APOA1 APOA2 APOBR APOC1 APOD APOE APOF APOH APOL1 APOM APP APPL2 APRT ARB2A AREG ARFIP1 ARG1 ARG2 ARHGAP25 ARHGAP45 ARHGEF10 ARHGEF5 ARL2BP ARSA ARSB ART3 ART5 ASAH1 ASAH2 ASGR1 ASGR2 ASPN ASRGL1 ATOX1 ATP5IF1 ATP6V1G2 ATRAID ATRN ATXN2L ATXN3 AXIN1 AXL AZU1 B3GNT7 B4GALT1 B4GAT1 BACC1 BACH1 BAIAP2 BANK1 BCAM BCAN BCAT1 BCHE BCL2 BCL2L15 BDNF BGLAP BID BIN2 BLMH BLNK BLVRB BMP10 BMP6 BMPER BNIP3L BOC BOLA1 BOLA2 BPIFA2 BPIFB1 BPIFB2 BRSK2 BSG BST1 BST2 BTC BTD BTN1A1 BTN2A1 BTN3A2 C1QA C1QL2 C1QTNF1 C1QTNF5 C1QTNF6 C1QTNF9 C1R C1RL C1S C1orf116 C1orf56 C2 C2CD2L C3 C4BPB C5 C6orf58 C7 C8B C9 CA1 CA11 CA12 CA13 CA14 CA2 CA3 CA4 CA5A CA6 CA9 CACNB3 CACYBP CALB1 CALB2 CALCA CALCB CALCOCO2 CAMKK1 CANT1 CAPG CAPN3 CAPS CARHSP1 CASP1 CASP10 CASP3 CASP7 CASP8 CASP9 CAT CBLIF CBLN4 CC2D1A CCDC50 CCDC80 CCER2 CCL11 CCL13 CCL14 CCL15 CCL16 CCL17 CCL18 CCL19 CCL20 CCL21 CCL22 CCL23 CCL24 CCL25 CCL26 CCL27 CCL3 CCL4 CCL5 CCL7 CCL8 CCN1 CCN2 CCN3 CCN4 CCN5 CCS CD101 CD109 CD14 CD164 CD164L2 CD177 CD1C CD2 CD200 CD200R1 CD207 CD209 CD22 CD226 CD244 CD27 CD274 CD276 CD28 CD2AP CD300A CD300C CD300E CD300LF CD300LG CD302 CD33 CD34 CD36 CD38 CD4 CD40 CD46 CD48 CD5 CD55 CD58 CD59 CD5L CD6 CD63 CD7 CD70 CD72 CD74 CD79B CD80 CD83 CD84 CD86 CD8A CDA CDC27 CDCP1 CDH1 CDH15 CDH17 CDH2 CDH23 CDH3 CDH5 CDH6 CDHR1 CDHR2 CDHR5 CDKN1A CDKN2D CDNF CDON CDSN CEACAM1 CEACAM16 CEACAM19 CEACAM20 CEACAM21 CEACAM5 CEACAM6 CEACAM8 CEBPB CELA2A CELA3A CELSR2 CEMIP2 CENPF CEP112 CEP152 CEP170 CEP20 CEP43 CEP85 CERT1 CES1 CES2 CES3 CFB CFD CFH CFHR2 CFHR4 CFHR5 CFI CGA CGB3 CGREF1 CHAC2 CHAD CHCHD10 CHCHD6 CHGA CHGB CHI3L1 CHIT1 CHL1 CHMP1A CHMP6 CHRDL2 CIAPIN1 CILP CIT CKAP4 CKMT1A CLC CLEC10A CLEC11A CLEC12A CLEC14A CLEC1A CLEC1B CLEC3B CLEC4G CLEC4M CLEC5A CLEC7A CLGN CLIC5 CLIP2 CLMP CLPS CLSTN2 CLSTN3 CLU CLUL1 CMC1 CNDP1 CNP CNPY4 CNTN1 CNTN2 CNTN3 CNTN4 CNTN5 CNTNAP2 CNTNAP4 COCH COL15A1 COL18A1 COL1A1 COL24A1 COL28A1 COL2A1 COL3A1 COL4A1 COL5A1 COL6A3 COL9A1 COLEC12 COMMD1 COMP COMT COQ7 CPA1 CPA2 CPA4 CPB1 CPB2 CPE CPM CPOX CPPED1 CPQ CPTP CPVL CPXM1 CPXM2 CR1 CR2 CRACR2A CRADD CREG1 CRELD1 CRELD2 CRH CRHBP CRIM1 CRIP2 CRIPTO CRISP2 CRISP3 CRNN CRTAC1 CRTAM CRYBB1 CRYGD CRYM CRYZL1 CSF1 CSF1R CSF2 CSF2RB CSF3 CSF3R CSPG4 CST1 CST3 CST5 CST6 CST7 CSTB CTBS CTF1 CTHRC1 CTRB1 CTRC CTRL CTSB CTSC CTSD CTSE CTSF CTSH CTSO CTSS CTSV CTSZ CWC15 CX3CL1 CXADR CXCL1 CXCL10 CXCL11 CXCL12 CXCL13 CXCL14 CXCL16 CXCL17 CXCL5 CXCL6 CXCL8 CXCL9 CYB5R2 CYTL1 DAG1 DAPK2 DAPP1 DARS1 DBH DBI DBN1 DBNL DCBLD2 DCC DCN DCTD DCTPP1 DCXR DDAH1 DDC DDI2 DDR1 DDT DECR1 DEFA1 DEFB104A DEFB4A DGCR6 DHRS4L2 DKK1 DKK3 DKK4 DKKL1 DLK1 DLL1 DNAJA4 DNAJB1 DNAJB14 DNAJB6 DNAJC21 DNAJC6 DNER DNM1 DNMBP DNPEP DNPH1 DOC2B DOK2 DPEP1 DPEP2 DPP10 DPP4 DPP6 DPP7 DPT DPY30 DRAXIN DRC8 DSC2 DSCAM DSG2 DSG3 DSG4 DTD1 DTNB DTX3 DTYMK DUSP29 DXO EBAG9 EBI3 ECE1 ECHDC3 ECHS1 ECI2 ECM1 EDAR EDDM3B EDF1 EDIL3 EDN1 EFCAB14 EFEMP1 EFHD1 EFNA1 EFNA4 EGF EGFL7 EGFLAM EGFR EGLN1 EHBP1 EHD3 EIF2AK2 EIF2AK3 EIF4G3 EIF5 ELOA ENAH ENDOU ENG ENO2 ENO3 ENPEP ENPP2 ENPP5 ENPP6 ENPP7 ENSA ENTPD2 ENTPD5 ENTPD6 ENTR1 EPGN EPHA1 EPHA2 EPHA4 EPHB4 EPHB6 EPHX2 EPO EPPK1 EPS8L2 ERBB2 ERBB3 ERBB4 ERC2 EREG ERI1 ERMAP ERN1 ERP44 ESAM ESM1 ESYT2 EVI5 EXTL1 EZR F11 F11R F12 F13B F2 F3 F7 FABP1 FABP2 FABP3 FABP4 FABP5 FABP6 FABP9 FADD FAM13A FAM171B FAM20A FAM3B FAM3D FAP FARSA FAS FBLN2 FBN2 FBP1 FCAMR FCAR FCER1A FCER2 FCGR2A FCGR2B FCGR3B FCN1 FCN2 FCRL1 FCRL2 FCRL3 FCRL5 FCRL6 FCRLB FDX1 FES FETUB FGA FGF2 FGF21 FGF5 FGFBP1 FGFBP2 FGFBP3 FGFR2 FGFR4 FGL1 FGR FHIT FIS1 FKBP4 FKBP5 FKBP7 FKBPL FLRT2 FLT3 FLT3LG FLT4 FN1 FNDC1 FOLH1 FOLR1 FOLR2 FOLR3 FOXJ3 FOXO1 FRZB FSHB FST FSTL1 FSTL3 FTCD FUCA1 FUOM FURIN FUT3 FUT8 FXN FXYD5 GAL GALNT10 GALNT2 GALNT3 GALNT5 GALNT7 GART GAS2 GAS6 GASK1A GBP1 GBP2 GBP4 GC GCLM GCNT1 GDF15 GDNF GFAP GFER GFRA1 GFRA2 GFRA3 GFRAL GGACT GGCT GGH GGT1 GGT5 GHR GHRL GIMAP7 GIPC2 GIPC3 GIT1 GLB1 GLO1 GLRX GLRX5 GLT8D2 GM2A GMFG GMPR GMPR2 GNAS GNLY GNPDA1 GNPDA2 GOLGA3 GOLM2 GORASP2 GOT1 GP1BA GP1BB GP2 GP6 GPA33 GPC1 GPC5 GPD1 GPHA2 GPIHBP1 GPNMB GPR15LG GPR37 GRAP2 GRHPR GRIK2 GRK5 GRN GRP GRPEL1 GSN GSR GSTA1 GSTA3 GSTM4 GSTP1 GSTT2B GUCA2A GUSB GZMA GZMB GZMH HADH HAGH HAVCR1 HBEGF HBQ1 HBZ HDDC2 HDGF HEPACAM2 HEPH HEXIM1 HGF HGFAC HIP1R HJV HLA-A HLA-DRA HLA-E HMBS HMCN2 HMOX2 HNMT HPCAL1 HPGDS HPSE HRC HRG HS1BP3 HS3ST3B1 HS6ST1 HSBP1 HSD17B14 HSDL2 HSPA1A HSPA2 HSPB1 HSPB6 HSPG2 HYAL1 HYOU1 ICAM1 ICAM2 ICAM3 ICAM4 ICAM5 ICOSLG IDI2 IDO1 IDUA IFI30 IFNAR1 IFNG IFNGR1 IFNGR2 IFNL1 IFNLR1 IGDCC4 IGF1R IGF2R IGFBP1 IGFBP2 IGFBP3 IGFBP4 IGFBP6 IGFBP7 IGFBPL1 IGHMBP2 IGSF21 IGSF3 IGSF8 IGSF9 IL10 IL10RA IL10RB IL12B IL12RB1 IL15RA IL16 IL17C IL17D IL17F IL17RA IL17RB IL18 IL18BP IL18R1 IL19 IL1R1 IL1R2 IL1RAP IL1RN IL22 IL22RA1 IL2RA IL31RA IL32 IL33R IL34 IL36A IL36G IL36R IL4R IL5RA IL6R IL6ST IL7 IL7R IMMT IMPA1 ING1 INHBB INHBC INPP1 INPP5D INSL4 INSL5 INSR IPCEF1 IQGAP2 IRAK4 ISLR2 ISM1 IST1 ITGA11 ITGA2 ITGA5 ITGA6 ITGAM ITGAV ITGB2 ITGB5 ITGB6 ITGB7 ITGBL1 ITIH3 ITIH4 ITIH5 ITPA ITPR1 JAM2 JAM3 JPT2 KAZALD1 KDR KEL KHK KIAA0319 KIF1C KIFBP KIR2DL2 KIR2DL3 KIR2DS4 KIR3DL1 KIR3DL2 KIRREL2 KIT KITLG KLB KLK1 KLK10 KLK11 KLK12 KLK13 KLK14 KLK15 KLK3 KLK4 KLK6 KLK7 KLK8 KLKB1 KLRB1 KLRD1 KLRF1 KLRK1 KRT18 KRT19 KRT5 KYAT1 KYNU LACTB2 LAG3 LAIR1 LAIR2 LAMA4 LAMB1 LAMP1 LAMP3 LAP3 LATS1 LAYN LBP LCAT LCN15 LCP1 LDLR LDLRAP1 LECT2 LEFTY2 LEPR LGALS1 LGALS3 LGALS3BP LGALS4 LGALS7 LGALS8 LGALS9 LGMN LHPP LIFR LILRA2 LILRA3 LILRA5 LILRA6 LILRB1 LILRB2 LILRB4 LILRB5 LIPF LMNB1 LMNB2 LMOD1 LONP1 LPA LPCAT2 LPL LPO LRG1 LRIG1 LRIG3 LRP11 LRPAP1 LRRC25 LRRC37A2 LRRC38 LRRN1 LRTM2 LSP1 LTA LTB LTBP2 LTBP3 LTBR LUZP2 LXN LY6D LY75 LY9 LY96 LYAR LYPD3 LYPD8 LYSMD3 LYVE1 LYZL2 LZTFL1 MAD1L1 MAMDC2 MAMDC4 MAN1A2 MAN2B2 MANF MANSC4 MAP2 MAP2K1 MAP4K5 MAPK13 MAPK9 MAPKAPK2 MARCO MASP1 MATN2 MATN3 MAVS MAX MB MBL2 MCAM MCEE MCEMP1 MDGA1 MDH1 MDK MECR MEGF10 MEGF11 MEGF9 MELTF MEP1A MEP1B MEPE MERTK MESD MET METAP1D MFGE8 MGLL MGMT MIA MICALL2 MICB MIF MILR1 MINDY1 MINK1 MITD1 MLN MME MMP1 MMP10 MMP12 MMP13 MMP3 MMP7 MMP8 MMP9 MOCS2 MOG MPHOSPH8 MPI MPO MRC1 MRI1 MSLN MSMB MSR1 MSRA MST1 MSTN MTHFD2 MTHFSD MTIF3 MTSS1 MTUS1 MUC13 MUC16 MUC2 MXRA8 MYBPC2 MYDGF MYO9B MYOC MYOM2 MYOM3 MZB1 NAA80 NAAA NADK NAGA NAGK NAGPA NAP1L4 NAPRT NBL1 NCAM1 NCAM2 NCAN NCR1 NCR3LG1 NCS1 NECTIN2 NECTIN4 NELL1 NELL2 NEO1 NEXN NFASC NFATC1 NFE2 NFKB1 NFU1 NHERF2 NHLRC3 NID1 NID2 NINJ1 NIT1 NIT2 NMI NMNAT1 NOS1 NOS2 NOTCH1 NOTCH2 NOTCH3 NPC2 NPDC1 NPHS1 NPL NPPB NPPC NPTX1 NPTX2 NPTXR NPY NRCAM NRP1 NRP2 NRTN NT5C NT5E NTF3 NTRK2 NTRK3 NUB1 NUCB2 NUDT16 NUDT2 NUDT5 NUMB NXPH3 OBP2B OCLN ODAM OGA OGFR OGN OLFM4 OLR1 OMD OMG OMP OPLAH OPTC ORM1 OSCAR OSMR OSTN OTOA OTUD7B OXCT1 OXT P4HB PACS2 PADI2 PADI4 PAEP PAG1 PALM PALM2AKAP2 PAM PAMR1 PAPPA PARD3 PARK7 PARP1 PAXX PBLD PBXIP1 PCBD1 PCBP2 PCDH1 PCDH12 PCDH17 PCDH7 PCDH9 PCDHB15 PCOLCE PCSK7 PCSK9 PCYT2 PDCD1 PDCD1LG2 PDCD5 PDCD6 PDE5A PDGFA PDGFRA PDGFRB PDIA3 PDIA4 PDIA5 PDLIM7 PDZD2 PDZK1 PEAR1 PEBP1 PECR PENK PEPD PER3 PF4 PFKFB2 PGA4 PGD PGF PGLYRP1 PGLYRP2 PGLYRP4 PHACTR2 PHLDB1 PHYKPL PI16 PI3 PIBF1 PIGR PIK3AP1 PIK3IP1 PILRA PILRB PINLYP PKD1 PKD2 PKLR PLA2G10 PLA2G15 PLA2G1B PLA2G2A PLAT PLAU PLAUR PLB1 PLCB2 PLEKHO1 PLG PLIN3 PLPBP PLSCR3 PLTP PLXDC1 PLXDC2 PLXNA4 PLXNB2 PM20D1 PMM2 PMS1 PNLIPRP1 PNLIPRP2 PNMA1 PODXL PODXL2 POMC PON1 PON2 PON3 POSTN PPCDC PPIE PPL PPM1F PPME1 PPP1R14A PPP1R14D PPP2R5A PRAP1 PRCP PRDX1 PRDX2 PRDX5 PRDX6 PRELP PRG2 PRG3 PRKAB1 PRKAR2A PRKD2 PRND PROC PROCR PROK1 PROS1 PRR4 PRRT3 PRSS2 PRSS22 PRSS27 PRSS53 PRSS8 PRTFDC1 PRTG PRTN3 PSAP PSAPL1 PSCA PSG1 PSMD9 PSME1 PSME2 PSMG4 PSRC1 PSTPIP2 PTGES2 PTGR1 PTH1R PTN PTPRB PTPRC PTPRF PTPRH PTPRK PTPRM PTPRN2 PTPRR PTPRS PTPRZ1 PTX3 PVALB PVR PXDNL PXN PYDC1 PYY PZP QDPR QPCT QSOX1 RAB11FIP3 RAB2B RAB44 RAB6A RABEP1 RABGAP1L RALY RANBP1 RAPGEF2 RARRES1 RARRES2 RASSF2 RBKS RBM17 RBP1 RBP2 RBP7 RBPMS2 RECK REG1A REG1B REG3A REG3G REG4 RELT REN RET RETN RGMA RGMB RHOC RIDA RIGI RILP RILPL2 RLN2 RNASE1 RNASE10 RNASE3 RNASE4 RNASE6 RNASEH2A RNASET2 RNF149 RNF43 ROBO1 ROBO2 ROBO4 ROR1 RPE RPL14 RRM2 RRM2B RSPO1 RSPO3 RTBDN RTN4IP1 RTN4R S100A12 S100A13 S100A16 S100A3 S100A4 S100P SAA4 SAMD9L SAT2 SAXO6 SBSN SCAMP3 SCARA5 SCARB2 SCARF1 SCARF2 SCG2 SCG3 SCGB1A1 SCGB3A1 SCGB3A2 SCGN SCLY SCN4B SCP2 SCPEP1 SCRG1 SCRN1 SDC1 SDC4 SDCCAG8 SDHB SDK2 SEC31A SEL1L SELE SELENOP SELL SELP SELPLG SEMA3F SEMA4C SEMA4D SEMA6C SEMA7A SEPTIN9 SERPINA1 SERPINA11 SERPINA12 SERPINA3 SERPINA4 SERPINA5 SERPINA6 SERPINA9 SERPINB1 SERPINB5 SERPINB6 SERPINB8 SERPINB9 SERPINC1 SERPIND1 SERPINE1 SERPINE2 SERPINF1 SERPINF2 SERPING1 SERPINH1 SERPINI1 SERPINI2 SETMAR SEZ6L SEZ6L2 SF3B4 SFRP1 SFRP4 SFTPA1 SFTPA2 SFTPD SGSH SH2B3 SH3BP1 SH3GLB2 SHBG SHH SHISA5 SHMT1 SHPK SIAE SIGLEC1 SIGLEC10 SIGLEC5 SIGLEC6 SIGLEC7 SIGLEC8 SIGLEC9 SIL1 SIRPA SIRPB1 SIRT2 SKAP1 SLA2 SLAMF1 SLAMF6 SLAMF7 SLAMF8 SLC16A1 SLC27A4 SLC39A14 SLC39A5 SLC4A1 SLIT2 SLITRK6 SLMAP SLURP1 SMAD3 SMOC1 SMOC2 SMPD1 SMPD3 SMPDL3A SNAP25 SNAP29 SNCA SNCG SNED1 SNX15 SNX18 SNX2 SNX9 SOD1 SOD2 SOD3 SORBS1 SORCS2 SORD SORT1 SPAG1 SPARC SPARCL1 SPESP1 SPINK1 SPINK2 SPINK4 SPINK5 SPINK6 SPINK8 SPINT1 SPINT2 SPOCK1 SPON1 SPON2 SPP1 SPRED2 SPRR3 SPRY2 SPTLC1 SRP14 SSC4D SSC5D ST13 ST3GAL1 ST6GAL1 STAB2 STAMBP STAT2 STC1 STC2 STK4 STX16 STX4 STX7 STX8 SUGP1 SULT1A1 SULT2A1 SUMF2 SUSD1 SUSD2 SUSD4 SUSD5 SV2A SWAP70 TAB2 TACC3 TACSTD2 TAFA5 TALDO1 TANK TARBP2 TBC1D17 TBC1D23 TBCA TBCB TBCC TCL1A TCN1 TCN2 TCOF1 TCTN3 TDP1 TDRKH TEF TEK TEX101 TF TFF1 TFF2 TFF3 TFPI TFPI2 TFRC TG TGFA TGFB1 TGFB2 TGFBI TGFBR1 TGFBR2 TGFBR3 TGM2 TGOLN2 THBD THBS2 THBS4 THOP1 THPO THSD1 THTPA THY1 TIGAR TIGIT TIMD4 TIMM10 TIMP2 TIMP3 TIMP4 TINAGL1 TIPE2 TJAP1 TK1 TLR1 TLR3 TLR4 TMED8 TMEM106A TMEM132A TMEM25 TMPRSS11D TMPRSS15 TMPRSS5 TMSB10 TNC TNF TNFAIP2 TNFAIP8 TNFRSF10A TNFRSF10B TNFRSF10C TNFRSF11A TNFRSF11B TNFRSF12A TNFRSF13B TNFRSF13C TNFRSF14 TNFRSF17 TNFRSF19 TNFRSF1A TNFRSF1B TNFRSF21 TNFRSF4 TNFRSF6B TNFRSF8 TNFRSF9 TNFSF10 TNFSF11 TNFSF12 TNFSF13 TNFSF13B TNFSF14 TNFSF8 TNN TNR TNXB TOR1AIP1 TP53 TP53I3 TPK1 TPMT TPP1 TPPP3 TPR TPSAB1 TPSD1 TRAF2 TRDMT1 TREH TREM2 TREML2 TRIM21 TRIM25 TRIM40 TRIM5 TSC22D1 TSPAN1 TSPAN15 TSPAN8 TSPYL1 TST TTF2 TTR TXN TXNDC15 TXNDC5 TXNDC9 TXNRD1 TYMP TYRO3 TYRP1 UBAC1 UBE2L6 ULBP2 UMOD UNC5D UNG UPB1 UROD UROS USP28 USP8 UXS1 VAMP8 VASH1 VASN VAT1 VAV3 VCAM1 VCAN VCPKMT VEGFA VEGFB VEGFC VGF VIT VMO1 VNN1 VNN2 VPS4B VSIG10 VSIG10L VSIG2 VSIR VSNL1 VSTM1 VSTM2L VTI1A VWA1 VWC2 VWC2L VWF WARS1 WASF1 WASF3 WASHC3 WFDC1 WFDC12 WFIKKN1 WFIKKN2 WIF1 WNT9A WWP2 XCL1 XRCC4 YAP1 YJU2 YOD1 ZBP1 ZBTB16 ZBTB17 ZFYVE19 ZP3 ZPR1
Column: 10194_2024_1853_MOESM5_ESM.xlsx-Plasma-Migraine_MA_and_MO-Unnamed_6

Paper: PMC11389401 (part 1 of 2)
